Gene lists read by software from the paper's tables and supplementary files (Rummagene). Names were converted to human gene symbols, whatever the organism studied; row order is not kept.

Genes (9): IFNG, TBX21, IL12RB2, IL4, IL12RB1, CD274, PDCD1, GATA3, PDCD1LG2
Column: oncotarget-09-19065.nxml--Unnamed_0
Caption: from a hypoxic or normoxic region, are unknown. Nine genes involved in Th1 and Th**2**  Gene set for Th1/2 differentiation and immune checkpointSymbolCD274GATA3IFNGIL12RB1IL12RB2IL4PDCD1PDCD1LG2TBX21

Paper: PMC5922378
